Paper: PMC3766131 (part 2 of 3)
Gene lists read by software from the paper's tables and supplementary files (Rummagene). Names were converted to human gene symbols, whatever the organism studied; row order is not kept.

Column: 1471-2164-14-581-S2.xlsx-Fig4-AM_vs_MDM_0h-Unnamed_2
Genes (1595): AMPD2 FCRL1 HK3 NADK SLC39A10 INPP4B SLC7A11 POLE TBC1D4 TMOD3 SLC38A6 SELL ADAM17 MLANA SLC48A1 ABHD11 PLK3 ABHD18 CDA CYBRD1 BAZ1A FOXM1 MAPK1 RRM1 SLC11A1 KLF5 SESN1 ZDHHC2 DHRS3 SHISA4 CD83 DECR1 PPTC7 CD300LF ATXN10 AQP5 TNF PKIG KLF8 CTNNAL1 CENPW ABLIM1 MAP2K1 SSH2 RNF24 KIF15 NOL4L MFSD6 ARGLU1 RHOF TPM2 PRPS2 FFAR4 SLC44A3 S100A6 SLC1A3 PHTF2 GPR171 MS4A1 PSAT1 KDM5B TRAPPC3L RNF19B PDK1 AURKA TXNRD1 CYP7A1 TLE4 SLC9A7 KCNAB2 CORO7 ABI2 SDC4 GPX3 AOAH ABCA6 STAU2 CYP4F3 TBC1D8B PRKCH ZSCAN21 VKORC1 MOCS1 CYB561 SLC33A2 PTER CDADC1 MSRA DNM3 SMPDL3A CDK1 PHLDA1 CA13 ME3 TTC8 TEK ST3GAL2 MCOLN2 S100A4 CDC42EP3 ENPP1 ABHD12 ZFAND2A DDIAS WBP1 KDM6B C11orf96 NAV3 CDK15 CKB CEMIP RCSD1 AHI1 PYGO1 GMDS MOB4 PHKA2 TANK SLC22A17 SEMA7A BAMBI ADCK1 MORC3 SPDL1 SOD2 ETS2 RGL1 PIK3IP1 CETN2 HSPA13 HAUS4 ATP5MG SLC35G1 EML5 PICALM ADCY5 WDHD1 B3GNT5 FZD3 KIAA0040 GPR18 ATIC ADGRL2 TMBIM4 CALM3 PRKCB HSPH1 H2AC8 CFP SELENOW SLC4A7 PSMB8 GPX4 SNX10 ZNF516 KIF22 DGKH AK3 FRMD4A AGO4 PTPN12 ULBP1 IL1R1 GSKIP MYBL2 AMACR FNBP1L ITGA6 PEBP4 GPR132 B4GALNT2 FERMT2 CCL3L1 ATP8A1 NIT2 IGF1 RAD54B CHST10 FBXW8 MTHFD1 KRTAP2-4 ARHGAP4 ANKRD22 CDC25B ACOT13 P2RY12 TPRG1 HPGDS GRK5 TM6SF1 BMP1 PLEKHF1 ZNF473 ANKRD37 CD59 OTULINL JAML CTSO NDUFV3 RNF128 PADI2 MCTP1 CHAF1B MACC1 SLC2A3 DEPDC1 RAI14 ZDHHC9 SYTL2 SIAE N4BP2L1 ADGRA3 ROS1 CD46 IL33 CD74 SPC25 METTL23 DYNC2H1 TBC1D19 P2RX3 CKS1B IL7R IL1A SLC25A27 NEIL3 MGST3 CIP2A ARHGAP24 KCTD1 FAM107A DEXI CHI3L2 UPP1 C9orf152 CCL5 IGF2BP2 SGK1 RPS6KA5 AMN1 NT5DC1 SLC16A14 LRRC8C ITPRID2 APLP2 POPDC3 ZNF292 ARHGEF11 GTF2I PPARG EXT1 AGPS SLC10A4 EPDR1 A2M FAM177A1 TICRR F13A1 TSKU ELOVL5 DST AGFG1 MAGEF1 GPD2 ACO1 STXBP5L ASF1B ELOVL7 RAB11FIP1 C2orf69 RGS4 PHEX ARX SLC7A8 SH3BP5 TLR3 SSH1 BUB1 PCOLCE2 RAP2A TMEM154 SKA1 MPDZ MUSTN1 HYKK DPYSL2 MYO6 FRMD4B KIAA0586 LAMB1 CD72 FBXO11 CMTM3 P2RY1 FBLN5 BTC FOXO3 C1GALT1 MXD1 TARP ASB4 SMC1A IL15RA HSD17B8 RAB23 PLEKHG6 ERG MTR DESI1 PTGS2 CDCA3 HFE TSPAN3 H4C12 IFNLR1 PEBP1 MYO1E PHF19 ARHGAP25 BMX CD99 DHRS9 AEBP1 OXCT1 HIVEP2 CBX5 EPS8 RAPH1 MCM3 ITGB8 MAP3K8 DENND5B BACH1 SPATA6 CD86 LPL CPEB1 MOB1B TMEM273 C1orf162 HHEX SLC45A3 RCOR3 IL1RN GMCL1 TSPAN12 PLOD2 TMA7 SETDB2 OR51E1 ACVR1B TRIM9 ITGA4 QDPR IGF1R MSN DCSTAMP ACE CCDC6 CRY1 CFAP53 CNTRL PGK1 TMEM47 CD40 TUBB2B RASSF8 NLRP12 ERO1A HSPA4L CRYGN USP53 STX11 TRAK2 TLCD3A MAP3K2 N4BP1 KIF14 SCD MCF2L TMEM220 GAREM2 SLC31A1 PLCL2 PRDM1 PECR SCMH1 EEIG1 TCN2 PALLD NCOA1 TMEM120B CENPI RPL35 PRNP TMEM51 ARID2 PDXK WSCD2 IRS2 TNS3 DUOXA2 DCLRE1B SLC31A2 CTNS AHCY IL27 CDC45 MTA1 HSPA12A ORC1 TTK EHF ELMO1 HELLS GNB5 SKAP1 ZFP90 CIDEC TBC1D8 PLA2G2D CSF2 CXCL2 STK17A SCARA3 CNST ZDHHC18 TLR7 RBKS BCAP29 POGLUT3 GUCY1B1 UNC93A PGAP4 BTK SLC23A2 CALCRL ANKH CSF3R OAS2 GIPC2 EDN1 ATP11C RNF125 BRCA1 ARRB1 IKBKB SYNE2 SH2D1B UBD EMILIN2 MTURN CISH ENTPD7 CDS2 RAD23B RBM15 PLA2G3 CNRIP1 AAK1 C1QL2 PIP4K2C PLAU MATN4 CEP70 GGTA1 SLC18A1 FAM20A PRKG1 CCNE1 ATP2A3 FAIM DNMBP FGF10 NIPSNAP3B P2RY14 EGLN3 ARRDC4 SLC38A1 SCARB1 SCAMP5 RPA3 THBS2 CXCL8 DZIP3 SNAPC1 FRMD5 SERPINB2 PDLIM1 POLB CLU FCN2 STIL GPRIN3 GADD45A AHCTF1 NPTX1 TBC1D20 EPHA4 ECT2 CLIC2 KLHL6 NUDT9 ACER2 IFI16 COXFA4L3 DEMA1 BIRC2 CBR3 IRAK2 CCDC126 FBXO5 ZNF652 HIP1R NHSL1 FLT1 SFXN3 CSF1 MPP1 BCKDHB SNTB2 CLEC2B CEBPA SOCS5 SLC2A13 ZNF521 FITM2 SPOPL SASH1 PBK STXBP6 PIK3C2A RAMP2 TJP1 UGCG SELP ESCO2 P2RX5 DNA2 MCM10 TGFBR2 ATP11A SPC24 HINT2 CCNB1 C2orf66 TMEM236 TNN SMC2 EGFL7 CXCR2 SUSD6 FAM241A CARMIL1 EEF1B2 CYB5R3 DUSP5 MAOA FABP4 KLHL13 CLSPN NUCB2 NLRP1 MMS22L CNNM3 RGCC IGSF3 EPCAM MASTL DPP4 HAPLN4 CSRNP1 GK GATM FAM20C TMSB15A ATP1B1 KLF12 RHOH NCS1 TREM2 ACADM CDC42BPA ADAMTS6 MUC19 DNAH14 TTYH2 MED13L ENTPD6 DNAAF4 CAMK1D SRGAP3 SERPINB7 C1orf21 KIF24 SPAG5 ERRFI1 LCN2 RFX2 FAR1 FKBP14 GRPEL1 SLC25A24 TCF7L2 GSTZ1 NRM GSR PDE4B COMT DNM1 CDC6 EPAS1 NFKBIA SGSH ZC3H12A TMEM131L AMELX NFKB2 TPK1 TNFAIP6 ADAM28 NRP1 IFI27 MGMT BMF TMEM192 TBX4 RAD51AP1 OSBPL3 MELK CLCN5 PRKAR2B POLE2 LAS1L CD36 RPL19 GLIS3 IMPACT VMA21 ALDH4A1 KIFC1 HMGXB4 FURIN AEBP2 ZFP69 ADGRG6 PEPD DENND4A PRCP LPIN2 IFT122 S100B NPY1R NALF2 PLXNA1 ARHGAP22 ELK3 PFKFB3 LXN FSTL1 CYB5A BUB1B HPS1 WFDC2 FABP5 MGAM PRRT2 CYP1B1 NOD2 SLC18B1 PCBD1 CCND2 TLR8 MTHFD1L SDS ZDHHC21 GSAP VNN2 TMEM176B PTGER4 AGTPBP1 CD1B CD101 CSF2RB MYCBP KIF2C RGS2 ST8SIA1 HECTD2 USP32 ABHD17C DHRS1 IDUA OSCAR PANX1 CIART GINS1 TLR4 PPAT SVIL DOCK11 SATB1 TRIM37 CIT CDCA8 DUSP16 CYP2J2 RHBDD2 AQP9 ZNF280B MTAP KDM3A ATF1 ABCC1 ZNF697 IDS DCK RFC4 QPCTL PLAUR CPLANE1 PLSCR4 HTRA4 SLC9B2 WDR76 CTSZ SLC6A4 RAB38 KCNN3 CD80 DUOX2 VRK2 OCIAD2 FOXP1 SLC30A4 STRIP2 PLK1 TMEM92 AP2S1 CD276 TMEM106C AKR7A2 CDKN2C DENND2D RUFY2 KIF20B HIVEP1 LIMD1 WDR6 ZNF462 GPR160 TET1 ITGB3 HIP1 HJURP REEP3 PLS3 SLIRP LYSMD3 CMTM7 C4BPA S100A8 AK5 SLC22A3 SLC39A8 CYP2D6 ATRNL1 ADCY4 TFEC LY9 TIMP2 KIF11 IL23R HILPDA SLC9A9 C9 ALOX5AP EPB41L3 MIS18A ADORA2A MMP12 CYSLTR2 SOCS2 EYA4 FLNB UCP2 GABARAPL1 NUCKS1 RLF TPX2 PDE4D ACTN1 TRIM63 POLD1 OAT DOCK5 CYSLTR1 MCOLN3 MTBP BMPR2 HPS4 SQLE PLCXD2 MAF GSTK1 PARD3B ETV1 CERS6 NR3C2 MCTP2 CHDH MSANTD3 SPIRE1 FOLR3 AHNAK2 ATP13A3 MBNL3 SLC38A12 HPSE OAS1 HRH1 RNASE10 ILF3 ADGRG3 BCAR3 FABP3 BDH1 HTRA1 INHBA TBPL1 BNIP3 MTMR1 PLAC8 MCM6 ABHD13 TMEM141 VMA22 NFKBIZ TTYH3 NDC80 SLC40A1 SLC13A3 PIP4K2A MYEF2 EED GNAS LPCAT1 DUSP1 CLEC5A CFL2 P4HA2 RRAS2 MCM7 ESAM C2 ZDHHC14 FKBP5 NT5DC2 INTS8 LANCL1 PRRG1 SOX4 MED12L FANCI PIM2 NICN1 LCLAT1 ITGA2 NDE1 MGST1 INTU IFIT1 EFCAB8 GNA12 RASA3 SGMS2 PSEN2 TPPP3 COLEC12 ACOT8 OPHN1 SLC26A11 CMKLR1 MYL6 NCAPH CRYZ TES RFK SSR4 EGFR EREG PRKCE SLC49A3 CYP2C19 P2RY13 IL1B LDAH ARG2 HSD17B12 GBP6 CXCR4 SELENOP ACAA2 PANK3 FRRS1 SPRED1 SGO2 AXL NINJ1 SCIMP NFIL3 TIMP4 PNP SH3D19 STX3 PTAFR MCM4 TPCN1 COQ10B KIF23 TPMT FANCC ST14 CA2 LPAR6 CH25H SMOX OIP5 KIAA1671 CAMK2G LPCAT3 FAXC UAP1 ARAP2 PNPLA8 SENP1 ADCY7 SLPI CD180 KCNJ15 CSRP2 TMTC4 CD300LB PIGT SLC41A2 MVB12B PACC1 APBB2 GTF2E1 NCAPG2 TIMP1 DNAI7 SOX13 RPL22L1 CXorf38 LPIN1 DTL RAD51B TXNDC9 WIPI1 BCL2 ARL4C APOE KPNA3 ZDHHC15 CENPF RASSF6 TMPO UBL4A C1QC LDHD UNC5A BPHL SNX16 GYPC AHCYL2 EPHX3 TMEM231 PARPBP GAMT GJA1 LAYN ZC3H12D PSME1 NFKB1 FGFR2 H2AC12 ACSL1 TRIB1 MIMS2 KNL1 ZC3H12C PSD3 GAB1 NME7 PGAP1 GET4 NUF2 FAM234A KLF4 KAT8 SLC36A4 SUCLG2 EMP2 ST3GAL5 YIPF4 P2RX4 HRH4 PON1 LAPTM4B MBOAT2 SCARB2 ITIH5 TMEM144 TSC22D1 ETS1 BHLHE41 MSR1 TBATA CRYAB PLXNB1 SLC16A9 KCTD12 TUFT1 PRTFDC1 R3HCC1 TYMS SSBP3 MAGED1 USP37 SRI AUTS2 HACD4 TNIK ESYT3 PLEKHA8 ALDH6A1 GPCPD1 VHL DYNC2LI1 PECAM1 LTB4R CADM1 ARHGAP15 ADAP2 VLDLR NRROS AIG1 TNFSF11 TTC21B PSMC6 PLXNB2 C3orf70 NRG1 FBXO30 TAMM41 NAB1 LRMDA SLC39A14 VRK1 FAR2 GUSB ARL4A ACSS3 MAD2L1 MCM2 CD37 MYO1D AGPAT4 HIF1A ATP8B4 SOD1 CXCL16 KDM7A H2BC9 ADAM8 TNFRSF11A TBC1D30 BACE2 ST3GAL4 NFATC1 LIMS2 PPBP LRTM2 SH3BP4 NAMPT ACSF2 CDCA7 SHC3 H4C5 GHR CD209 CCL23 TRAF5 MIER3 MYO10 PIK3AP1 PHF1 RRAGD ACAN PLAGL2 PPFIBP1 ATP6V0A2 SLC16A10 SLC25A35 SHCBP1 CDH2 FAM53B DEPDC7 CHPT1 PTPN18 NOS2 CC2D2A SLC38A9 HMMR CTSK ATP10A ZFYVE9 XDH ACP3 ERG28 SGO1 TNFSF13B SMPD3 TMEM123 BIRC3 CD14 MYO5A PLEKHH1 PAG1 SYNE1 PLA2G7 RNH1 FCGR1A PDGFC HGF REEP1 UQCRB LIMK1 SDC1 CCL22 CD47 ADD1 ARG1 CLEC2D HCAR2 GPANK1 SLC8A1 EFNB2 DIP2C SLA EDARADD ATF3 S100PBP YPEL2 CSNK1E CEP41 MAP3K5 FMNL3 MID1IP1 CEBPB RBM18 CPNE8 CPEB4 COPG2 MREG CLN6 SH3KBP1 CORO2A TUBB YARS1 UBE2C NEK2 PIGP SLA2 CENPK TRIB3 TNFSF15 BANK1 H1-3 RNPC3 CLIP4 KDELR3 FZD4 ANXA6 SLC16A6 HIPK2 MED29 PARP1 MRC1 IRS1 SLC35E3 TMEM266 NRG4 GEN1 PTPN13 KIF13A FBP1 RBPMS CCL4 DCUN1D3 HGSNAT RGS1 PLCB1 CHRD PRKAG2 CKAP2L PDCD1LG2 H3C13 NCF4 PYCARD DNAJC25 NXPE3 PIK3CD LAMC1 RASGEF1B CCL20 ENOSF1 HIC2 STK17B IER3 RHOB ST6GALNAC4 MTUS1 ZSWIM2 MXI1 KCNK13 ATXN7L1 FHL2 RFC3 USP30 ANO6 C1R MYO1B SLC2A5 RHBDD1 DENND2B BIRC5 POR IDO1 ST6GAL1 IFIT3 SYNGR1 CFB GCA KCNMB4 TPST2 CLN8 KNTC1 SULF1 PLS1 EXO1 MUC12 LONRF1 CINP TPD52 IFIH1 GNAT3 ARFRP1 RBFOX2 ENTPD1 EDNRB NIBAN2 CD109 EBP MTFR2 VEGFA PMAIP1 PLEK ARMCX3 RIPPLY3 SCAND1 YIPF6 GOLM1 INPP5F FAM117A ATP13A2 CENPE NCAPG SLC6A9 IL10RB TUBA1A CFLAR CDC20 PHLDA3 ATP2B4 EMB RNASE4 OSTF1 GPR84 SESTD1 AURKB KMT2E EPB41L2 DLGAP5 APCDD1 ANKRD29 GPR174 XRCC2 CCDC82 TP53 CD44 CD274 PLCL1 SERPINB8 UBTD2 PKD2 TREH PAPSS2 SLC11A2 FES ATP6V1G3 RIN2 NCEH1 PLK4 SAMD8 ACOD1 PTGR1 FCRL3 RB1CC1 MTMR7 SACK1D CNNM2 SLC37A3 TNFAIP3 SORBS2 RAB21 BIN2 C3AR1 ZFP36L2 KCNIP1 PRKCQ SGCB PIK3R1 DUSP2 TOP2A TNFRSF8 FYN PAX8 FARP1 ARHGDIB HDHD2 ZWILCH RNFT2 CLEC4D TGFA ANLN JAG1 SLC50A1 TNFSF12 LIPM ABL2 CDS1 GREB1L ALDH1L2 CCNB2 CLEC4E TMEM67 MDM2 LARP4 SEMA4A TTLL1 ATP6V0D2 MMP16 SLC25A38 PYROXD2 EVA1A IL7 TANC2 TGIF2 STBD1 F5 RALGDS PVR RGS17 CCL24 DAB2 GADD45B SERPINB1 ANPEP SLC29A3 FAS PRIM2 CCL8 PDE9A RABL3 H2AC14 CCDC12 ABI3 ADAMTSL4 TSPAN13 TUBB4B PDPN SPART CENPO CD3E WDR93 TET2 DIAPH3 GGT1 DCTD TIPARP ZNF648 NDRG3 CENPA AHRR RAD51C PGM2 DYNC1LI1 MSI2 ZNF827 TMEM97 DNAJB4 MAP3K1 CLEC4A OSMR CATSPER2 P4HA1 GBE1 TRIM56 SIRPB2 TNIP3 CHST3 ADRA2A ISG15 SLC44A1 TEX12 SLIT2 IL23A PPM1J RBMS2 SLAMF9 SMC4 BGN RASA2 CD55 S100A12 POU2F2 BST2 PIK3R5 PARM1 C2CD2L KLF7 NPL NLRP2 PPA1 C1orf54 EFCAB11 MANSC1 GLIPR2 PHYH NUAK1 STEAP4 MYCL CDCP1 PON2 ALOX5 CCDC149 IFT22 SLC35A3 APP LIPA IRAK3 CDCA2 GPR19 CD28 P2RX7 PLD4 CLHC1 RFT1 SLC35B4 LRRC28 H2AC6 SLC2A12 SPRY4 CTDNEP1 TBC1D9 ETV3 TBC1D2 CD70 SOCS3 RBM20 VCAN RUNX1 NQO1 RNF114 GPR155 H2BC3 PTTG1 CASP12 H2AC21 MAP4K4 TLR9 RASGRP1 AP1S3 TOR1AIP1 TOMM20L ASPM SULF2 SFMBT1 HCK ECE1 CCNE2 IFRD1 MKI67 S100A9 LPGAT1 NCKAP1 MET CHST15 FLRT2 NT5E ZBTB38 CKAP2 SLC36A3 CAMKK2 SLC6A8 IL1RAP RHEX SLC4A4 LGR4 MTA3 SLC22A23 LY86 PEX11A LEPROT NEBL GOLPH3L GPR82 CD3D HVCN1 PRICKLE2 H1-1 TRAF3IP2 H1-0 SPTBN1 TNFSF18 SPON2 PTPN22 HRK SNX25 ZHX1 FMO5 IGFBP5 ANKRD46 IDH2 HSD11B1 IFI27L2 SMPDL3B ARFGAP3 SLAMF7 HNRNPLL OAF HASPIN SORBS3 ASPA RRM2 MFGE8 TNFAIP2 FAM149A AKAP5 PDCD4 GCNT1 FN1 ZNF804A TSPAN33 MARS2 PLD3 GRAMD2B PIM1 RTN3 RACGAP1 CLEC7A TRERF1 CMTM4 MXD4 TGM5 DMXL2 GALNT3 CHRNA3 TCTN1 NEO1 PABIR3 CD52 SNX7 FOCAD IRF1 RNASE6 PDGFRL NUSAP1 STRADB BMPR1B FCAR CHST11 CYP4F2

Column: 1471-2164-14-581-S5.xlsx-834_genes_selected-Using_the_human-mouse_comparison_data_from_Schroder_et_al_PNAS_2012_we_kept_the_2058_gene_with_known_pig_autologous
Caption: To compare pig macrophages with mice and human, we selected 2,**5**  Additional file 5Inter-species Comparison. (1) Using the human-mouse comparison data from Schroder et al. [5], we kept 2,058 genes with a known pig orthologue. From this list, we selected 834 genes for the analysis that are significantly different between human and mouse after 6 h of LPS stimulation (p<0.01). (2) Using Biolayout 3D, we could cluster genes expression into 8 groups using a Pearson correlation (R=0.85, MCL=2.2). (3) List of all neighbouring nodes of IDO1 (142 genes) and NOS2 (143 genes). 33 genes were found having a correlation higher than 0.95 with IDO1 and 40 genes had a correlation with NOS2A > 0.95  Click here for file
Genes (833): DDX28 PRKD3 MICALL1 PRPS2 P2RX7 PNPT1 PLPBP FSAF1 ADI1 CSNK1G2 SSRP1 ENTPD7 MAP3K5 TMEM65 ITGB8 AARS1 PHACTR4 LTV1 SESN1 MPDU1 GSR LY96 PFKP EDN1 AP3M2 CAMK1D HCK TBCE RASSF5 PTPN2 PDGFRL C1orf21 JUNB UGCG EPAS1 PIAS3 KIF23 NAV1 CSF3 RAB3D NDUFAF7 RALB RFC1 INTS6L BPGM UBE2G1 YEATS2 SGPP1 WDR1 RERE DPP9 BRAT1 ST3GAL6 ATOSA GMNN PHF23 SLC2A1 CENPO SKP2 BATF SLC35H1 NABP1 CNN3 MTMR3 KPNA3 DAAM1 ITPA H2AZ2 RALGDS UNG RPA2 EGLN1 ACSL4 GSDME NCAPH FGL2 PDE8A PDPN MYCL PRXL2C SYT11 PMEPA1 TM2D2 FMNL3 WTAP ANKRD22 INSL6 TCTN3 DENND3 PADI2 SLC66A2 MRPL52 ELF1 INSIG2 IL17RA SH2B2 NANOS1 CMBL NOX1 CENPT RNF19B FBXO5 SRPRB CCL20 EPSTI1 SLC31A1 PTGER4 DCUN1D5 SLC41A2 TPD52L2 SP110 BBS7 LNPK PCTP C19orf12 BCL11A TOR3A DHRS9 PTCHD1 ELOVL1 LY6E PARVG MSH6 OXR1 SLCO4A1 KCNN4 SLC43A3 PPP4R1 HIP1 ABI3 ALDH3A2 IFIT2 TMEM140 ITGA4 CA2 HABP4 RRM2 ZNF593 RTCB PATZ1 ADPRS PIAS4 ELF4 CORO1B ADAM19 TRIM24 RIPOR1 NSUN4 MRPS15 HS3ST2 PRKCH VCAN RASA3 RCL1 ATP6V0D2 MGST2 CDCA5 ZNRF1 IFNAR2 PXMP4 ARHGEF3 PRKAG2 HEY1 GMPR2 SLC7A11 EYA1 SLX4IP PPP1R15A MCCC1 BRD3 HELB PPP3CC OGT EHBP1 RFC2 LRP10 TNIP3 MAPK11 LRRC8C NFIL3 VAV2 SOWAHC ZMAT5 TNFAIP3 EXT1 P2RY1 CCDC112 PDCD5 TM7SF3 ITGAL LSM10 UBE2G2 RMC1 EIF2AK3 TACC1 AXL EIF2B3 TTF2 TLR1 ZDHHC14 DEK RFTN1 PIK3R5 NDUFB2 GPR85 TMEM176B CLEC4E WSB1 CORO2A ATP1B1 HSD17B7 FLRT3 HSPA5 TXNRD3 HNRNPA2B1 PSMC5 PLEK NOS2 THBD CDR2 SLC35B4 P2RY14 GART ARHGEF6 GPR18 GNE VCL TSPO ASB13 CCDC22 TIPIN CCL5 SLC39A6 SNN NIBAN1 C1orf162 GADD45B AHSA1 ZMIZ1 OASL SH3PXD2B IDO1 TIMELESS LONRF3 GAS7 STXBP1 ZCCHC8 KLC4 MMP12 LACTB2 SLC16A10 DHRS1 MFN1 DYRK2 H1-2 CD48 COMMD3 JAML FBXO6 CDCA4 COMT LPIN1 CCSAP TMEM67 HESX1 TRADD C3 ING2 PLSCR1 TPRA1 EXOSC8 RASGRP3 RCAN3 RNF144B ARHGEF10L KIF22 SLC7A2 PARP14 PCCA NISCH RELB SYK MCM5 OSBPL11 TOLLIP PSEN2 IKBKE GPR132 JADE1 PLEKHO1 CHEK2 RAB32 LRRK1 KCNK13 RGS10 IL6 ARL5B IRF4 SMARCA5 TSPAN14 CYB5B PLA2G7 PPIL3 FGD3 SPDL1 IFNAR1 POLD1 MLKL TSLIG3A FKBP5 CUL1 AURKB BTF3L4 SLC25A22 TJP2 SLAMF8 NT5C PARL MTHFD1 FOXP4 HNRNPDL CREB5 COPZ1 GAN ADIPOR1 TLE3 PI4K2B RBPMS RNPEP LRRC28 LIX1 TRAK2 CALU RASSF3 ICMT UBR4 TMEM144 IFT74 OMA1 SERPINE1 EDNRB FERRY3 MAP2K4 MMP14 BTBD1 ITPR1 MCM3 EMP1 LACC1 TNFRSF1B IFRD1 JAG1 ULK1 CXCR4 MAFB DOCK11 P2RY6 ADH5 GPR84 ATP13A2 ADCK2 SPRED1 IL7R IL1B RAPGEF2 PLXDC2 CTDSP2 DARS1 MAP2K3 HIVEP3 STAT2 GCNT2 SLC25A13 SAMSN1 GLUL OAS2 NIP7 TAPBPL G0S2 DEF8 SLC37A4 UNC119 TASL DYRK3 PARN LCK IRAK4 NCK2 MAFF FUT4 MKNK1 RND1 PWP1 ZNF524 BCAS3 CYRIA LNPEP IL12B CMTM7 TRAF5 MYO9B TACC3 PLAU CDC7 ERP29 ISCA2 SLC25A24 TIMP2 SLC12A9 THYN1 ADHFE1 VPS36 PDCD6IP PRMT6 LDLRAP1 WIPI1 CDKN1A SLC49A3 NOAZFP SLAMF7 SAMD8 PTGES PLEKHG3 DCAKD AREL1 EEF1E1 PPP1R7 CXCR3 ERRFI1 ABI2 ITGB1BP1 KMT5C ATIC STARD7 INTS7 NFKBIA HAPLN3 TFRC SLC25A30 KIAA0513 FADD PDSS1 ST6GAL1 SCAI CORO1A MXD1 GPR160 ADAM8 PANX1 CAPN2 APLP2 SLC2A6 PTGS2 ABCD2 ZFP36 SOCS3 CAB39 UBE4B TRAF2 XRN1 ABHD17C SLC29A1 DUSP1 STK40 HPRT1 CYBB RTN4 ANTXR1 UBAC1 CLEC4D FLVCR2 ACTN4 DHX32 RETREG1 CD14 HTRA4 NUMB MRPL35 BCL2L13 CCT6A ZYX MCOLN2 FAM76B MYO10 MEF2C PRPF3 DDIT3 DUSP2 CCDC28B MX1 TLR6 ANTXR2 FBLIM1 TRIOBP HACD1 LRP12 MRPS31 COASY OGFRL1 TPST2 NUP205 MAEA RRS1 DUSP23 LAT2 MKKS BCL6 CERS6 PPM1F AGPAT5 MCOLN3 DSE RPP25 RSAD2 IFIH1 LDLRAD3 CALCRL PTPN18 STAT3 RAB11FIP1 HADH COA6 ZFAND2A SNAP23 FOXO4 GALE TNFSF10 NFKBIZ FLNB VAV3 AGPAT2 PAQR7 SNX8 TPP2 IL18 RCAN1 APPL2 PRDM4 TNFSF13B NCAPD3 GPD2 SLC30A1 SH3PXD2A CNR2 BNIP3L IL4I1 OSGIN1 GCHFR GASK1B RAB20 ODF2L UBE2L6 BCL2 IL2RA IRAK3 RGS1 RGS16 NCEH1 CDK2 CHST12 NEDD4L EXOSC7 MTHFR SLC37A3 MPC2 PRKAR2A CBFB CSRP2 MRPL34 KCNJ2 CISH DPYSL2 TRAP1 BCAT2 PNRC1 RAB11FIP5 KLF7 HERPUD1 TRAF7 NHERF1 BCAR3 LPXN AP2S1 PCNX1 TUBB6 DHX58 CD86 SLC25A28 PIM1 PYCARD TDRD7 MCL1 SLC36A1 IFNG ADA ANGPTL4 NXF1 CHST7 NCKAP5L TANGO2 RIGI CHCHD4 NUB1 RAD51AP1 NOL12 OAF C6orf62 DOK2 LMNB2 EZH2 TAPT1 SRGN TFEC RRAGD PLOD2 TNFAIP6 DCP2 PDCD4 MRPL28 TNFAIP2 PAK1 INPP5A CLSPN TCP1 PDGFC IL1RN SLAMF1 DTX2 MGME1 DUS2 HAVCR2 GALNT2 ZNFX1 RPL26L1 PRKAR1B FAH PML FASN MVB12B ATG4C DUSP5 DAB2 USB1 RBSN GPR146 NARS1 RPS19BP1 MYO1G BCL2L11 CEBPB BST1 PLXDC1 GAB1 GATB ASB8 WDR36 RNASEH2B VASH2 KLF9 FRY CP TIPE2 POLE2 TMCO1 ARPC5L ARG2 STXBP5 ADSS1 SPG21 PSTPIP1 SLC39A8 PIMREG JARID2 HMGN3 FIGNL1 TGFBR2 HCFC1R1 SAMM50 MBD4 TEC DDIT4 CD80 ARHGAP4 ENDOD1 RPS9 SYNJ1 EEIG1 TEX2 RABGAP1L ENPP2 LAP3 MAPKAPK3 LCN2 TP53INP2 SKAP2 GLG1 ZFPM1 CASP3 SDE2 RNF135 CGNL1 CDYL2 MMP13 OXA1L ARHGEF39 CREB3L2 MTF1 RTP4 RAB33A CYP7B1 RRM1 LEMD2 PSMC3IP SSU72 NRROS RGS2 MTCH1 ANLN LIMK2 ARHGAP25 ST7 TACC2 TCF4 GOLGA4 NDE1 KCTD5 GCH1 CTNNBL1 IL13RA1 EEIG2 IRF3 DNMT1 GADD45G YBX3 PPA1 CDS2 HENMT1 PLPP1 CERS5 CCNA1 STK38L HYAL2 IDE SDC4 CSTF2 RNF213 HIRIP3 OSBPL3 ACP2 CHSY1 RAB3GAP2 ARRB1 ACTL6A NPEPL1 KLHL17 FSCN1 IGSF6 RND3 RELL1 ENTPD4 SPAG9 MAPKAPK2 PAK1IP1 PAICS HDDC3 SLC7A5 KLHDC3 GNG2 TBC1D9 MIMS2 SLC37A2 ADORA2B SARM1 SLC43A2 AOAH POLR1C JPT1 ARRDC4 MARCO STARD4 TOR1AIP1 ADD3 ANKMY2 STAT4 EPB41 METRNL USP1 CDCA7L MBNL1 FCHSD2 SMPDL3A NCAPG2 MALT1 NOD1 HSD11B1 SLC40A1 MR1 SLC35F6 SERPINB2 SLCO3A1 PRDM1 ARHGAP30 SBK1 MASTL EDEM1 PMVK ID3 NFKBIB TNFRSF11A CYSLTR1 VEGFA UPP1 CENPK F10 TMEM178A SLC25A37 AK3 ZDHHC7 RASSF2 BLCAP RNF157 LANCL2 GMPR FMO5 LHFPL6 RBCK1 ARG1 NBN TAX1BP1 GREM1 MTDH NOCT BCL3

Column: 1471-2164-14-581-S5.xlsx-clusters_list-Using_Biolayout_3D_we_could_cluster_genes_expression_into_8_groups_using_a_Pearson_correlation_R_0_85_MCL_2_2
Genes (215): TFRC CSRP2 PLEKHO1 RNF19B KLF9 MX1 HAPLN3 ATP13A2 SLC16A10 GPR146 PRKAG2 SLAMF1 LIMK2 SESN1 HESX1 MTCH1 TBC1D9 ADAM19 SLCO4A1 HPRT1 FBXO6 MAP3K5 PTGER4 IL2RA PNRC1 GNE LY6E RALB NIBAN1 HELB AXL PDSS1 TP53INP2 IRAK4 SLC25A37 HEY1 EDEM1 ADPRS ANGPTL4 PRKCH PTPN2 PAICS LRP12 DENND3 CASP3 ARHGAP25 GREM1 EHBP1 NBN ANKRD22 ABHD17C PDE8A STXBP5 UGCG GADD45G OASL FAM76B BNIP3L PRXL2C MAP2K3 PSEN2 EPB41 MMP12 RFTN1 RGS2 RSAD2 CTDSP2 PRPS2 DHX32 SPAG9 SAMD8 CDCA4 IFIH1 RAB3D RAB33A SLC39A8 NABP1 ENDOD1 IRF4 TCF4 CGNL1 ODF2L TRADD TUBB6 FUT4 RNPEP SLC7A5 WSB1 PLOD2 RCAN1 IDO1 PMEPA1 GCH1 PADI2 ARL5B MCL1 TNFSF10 SBK1 DSE EIF2AK3 PML MASTL TNFAIP6 METRNL CTNNBL1 G0S2 PNPT1 AK3 RMC1 SLC43A2 RIGI PHACTR4 KCNJ2 DHX58 ACSL4 RGS16 CDS2 PRPF3 BCL2L13 RCAN3 SLC43A3 C1orf21 RETREG1 FMO5 CHSY1 CCNA1 SH3PXD2B RAPGEF2 PCNX1 PARP14 RND3 ELF4 GOLGA4 BCL2L11 RAB11FIP5 LHFPL6 IFIT2 MICALL1 BCL6 TMEM140 MYO1G PDGFRL PPP3CC SMARCA5 ULK1 P2RX7 SLC39A6 MFN1 DARS1 MTF1 RPS9 YBX3 ENPP2 YEATS2 CUL1 NXF1 LRRC28 GALNT2 MYO10 DDIT4 SLAMF7 INSIG2 XRN1 TDRD7 STARD4 NOCT GPR132 ITGB8 PFKP RAB3GAP2 MRPS31 OAS2 P2RY1 WTAP OXR1 CD80 PRKD3 GMPR KCNK13 BPGM RGS1 DUSP1 EGLN1 MVB12B LDLRAD3 ADA SLC41A2 P2RY6 SGPP1 IFNG CD48 PDCD5 TMEM65 PANX1 GAN MCOLN2 WDR1 SLC25A24 OGFRL1 PARN TJP2 STAT4 CYP7B1 RND1 SLC2A1 PTGS2 CHST12 CDYL2 PI4K2B SMPDL3A DUSP5 SP110 TNIP3 RBCK1 HSD11B1

Column: 1471-2164-14-581-S5.xlsx-clusters_list-Unnamed_3
Genes (202): JAG1 IRF3 DEF8 TBCE HDDC3 DYRK2 TM2D2 SLAMF8 GALE NARS1 ITPA HNRNPDL IFNAR2 CORO1A TRAP1 ITPR1 ADCK2 ID3 PSTPIP1 TPST2 TRAF7 ZMAT5 SLC36A1 CYSLTR1 TNFRSF11A NDE1 PLA2G7 HSD17B7 ING2 ZNF524 ZDHHC7 DAB2 MRPL34 PLPBP HSPA5 NCKAP5L UBR4 TXNRD3 PMVK RPP25 KCTD5 ABI3 TAPT1 CREB3L2 TLR6 UBAC1 DOK2 ACTL6A ISCA2 ARG1 NISCH ST3GAL6 NDUFB2 NSUN4 RIPOR1 TSPO TEX2 AGPAT5 LACTB2 ADH5 ATG4C AP2S1 PDCD6IP OSGIN1 FAH SKAP2 ARRDC4 OSBPL3 HCFC1R1 WIPI1 GPR84 CYB5B BRAT1 MRPS15 FERRY3 TOR3A TPD52L2 GMPR2 OXA1L KIAA0513 SLC12A9 EPAS1 FSCN1 SPRED1 COPZ1 CORO2A NOL12 CREB5 DPP9 JARID2 PXMP4 PLXDC2 VCL CAB39 SH3PXD2A RNASEH2B HERPUD1 AARS1 FCHSD2 HS3ST2 OSBPL11 OMA1 POLR1C ACP2 AOAH CORO1B SSU72 DAAM1 DHRS1 HNRNPA2B1 NPEPL1 PCCA CALU TANGO2 NHERF1 ERRFI1 NOAZFP IGSF6 LY96 MAPKAPK3 SLC35F6 MLKL VAV3 TACC3 MKNK1 CCDC112 PAK1 ARHGAP30 SLC37A4 COMMD3 PIK3R5 PYCARD DUSP23 MGST2 PDGFC NIP7 DDIT3 MYO9B TAPBPL JPT1 CDR2 DHRS9 ASB13 MAPK11 HENMT1 JAML ATP1B1 MGME1 RPS19BP1 EEF1E1 DCAKD MPC2 MRPL35 WDR36 MCCC1 TACC1 PARL ALDH3A2 KLHDC3 HYAL2 PPM1F OGT CHCHD4 UBE4B APPL2 CD14 STK38L MAEA MSH6 MKKS TIMP2 CCDC28B PSMC5 CALCRL SNAP23 CMTM7 THYN1 UBE2G2 PAK1IP1 DOCK11 FGD3 TIPE2 RASSF2 TSLIG3A PPIL3 P2RY14 ATP6V0D2 RRS1 SYK LEMD2 SAMM50 UBE2G1 SLC29A1 STXBP1 PPP1R7 PRDM4 BTBD1 AGPAT2 ZYX SRPRB GCHFR DDX28

Column: 1471-2164-14-581-S5.xlsx-clusters_list-Unnamed_6
Genes (185): ZCCHC8 CENPK RABGAP1L PARVG HADH DYRK3 RASGRP3 JADE1 LONRF3 ANLN HIRIP3 MBD4 AHSA1 NUP205 RTN4 CSNK1G2 PCTP SLC25A13 FMNL3 RASSF5 NEDD4L RTCB SNX8 STAT2 CERS5 MCM3 GPR160 KIF22 HABP4 CCSAP GLG1 FBXO5 ELF1 PRKAR1B CAPN2 RASSF3 GSDME SLC30A1 ZDHHC14 RNF157 EMP1 BRD3 ARPC5L UBE2L6 TNFSF13B MPDU1 ADAM8 UNC119 ACTN4 KIF23 TEC NUMB COA6 ERP29 EPSTI1 RNF144B CCL20 PIMREG TPRA1 MCM5 CLEC4D ANTXR2 DEK RASA3 FBLIM1 ABCD2 CBFB CDK2 SARM1 CXCR3 KMT5C TTF2 TMCO1 ARHGEF10L NANOS1 DPYSL2 LMNB2 MRPL28 EEIG1 ADIPOR1 FKBP5 ADI1 COMT ZNFX1 RRM2 SYT11 GLUL ADSS1 IL7R SLC66A2 PLAU SLC35H1 APLP2 RFC2 NCK2 SSRP1 ZFPM1 KCNN4 CHEK2 NCAPH ANKMY2 RGS10 GMNN SPDL1 RAD51AP1 NRROS PLEKHG3 SLC25A30 KLC4 H1-2 NCAPG2 TIPIN LDLRAP1 POLD1 PPA1 RRM1 GNG2 LPIN1 INTS7 FADD ADD3 SKP2 KLHL17 RRAGD CLSPN TM7SF3 INTS6L PIAS3 H2AZ2 TIMELESS PTPN18 USP1 HAVCR2 SLC40A1 UNG CDCA7L LRRK1 MTHFD1 CENPO CDCA5 NUB1 PDCD4 TACC2 MAFB TRIM24 DNMT1 CXCR4 COASY MIMS2 ATOSA CAMK1D RPA2 SLC25A28 POLE2 EZH2 EXOSC8 LPXN AURKB NT5C C6orf62 BCL2 THBD GASK1B RFC1 NCAPD3 MBNL1 PLXDC1 TMEM144 ARHGEF6 EXOSC7 SLC37A2 NCEH1 VASH2 TCTN3 LAT2 BCAR3 ST6GAL1 MR1 FIGNL1 RTP4 ARRB1 ZFAND2A HIP1 ZMIZ1 CNR2

Column: 1471-2164-14-581-S5.xlsx-clusters_list-Unnamed_9
Genes (168): OAF MAP2K4 PTGES TLR1 FLVCR2 SLC31A1 CA2 GSR RALGDS SOWAHC MMP14 MRPL52 C1orf162 IL12B TNFRSF1B SLC7A2 LSM10 CSTF2 TPP2 INSL6 LTV1 BCAT2 LNPEP TAX1BP1 SERPINE1 IL4I1 PWP1 GPR18 KLF7 SLC25A22 TMEM178A RAB32 BATF JUNB NOD1 ZNF593 SOCS3 ANTXR1 IL18 ADORA2B CNN3 CEBPB STAT3 RAB11FIP1 SDE2 MAFF FGL2 ITGA4 SPG21 HMGN3 CLEC4E ST7 TRIOBP SLCO3A1 C19orf12 SERPINB2 SAMSN1 RCL1 FLRT3 NFIL3 LACC1 SNN PPP1R15A IL17RA FOXP4 EDNRB LIX1 TFEC MTMR3 LCN2 TNFAIP3 BLCAP EXT1 CSF3 MTHFR RNF135 NOX1 STARD7 GAS7 TNFAIP2 TRAK2 TLE3 DUS2 SDC4 GPR85 ICMT PLEK AREL1 CISH MYCL MXD1 ITGAL GADD45B TMEM176B ATIC IL13RA1 IFNAR1 MTDH IFRD1 GPD2 USB1 PIAS4 ARHGEF3 MALT1 TRAF2 KPNA3 IRAK3 SLC7A11 F10 GCNT2 HCK LNPK RAB20 AP3M2 C3 LANCL2 EEIG2 EIF2B3 PPP4R1 SLC49A3 RELB IL1RN ASB8 CCT6A PLPP1 RBPMS TASL MARCO CP VCAN BCL3 ARHGAP4 ARG2 CENPT CYRIA STK40 CCL5 UPP1 MAPKAPK2 SRGN CERS6 ZFP36 PHF23 CYBB IKBKE SH2B2 PDPN NFKBIA MMP13 LCK GAB1 CD86 NOS2 ADHFE1 BST1 EDN1 NFKBIB CHST7 DUSP2 IL6 TGFBR2 DCP2 HTRA4 DCUN1D5 LRP10 DTX2 PIM1 FLNB
